Paper: PMC11585711
Gene lists read by software from the paper's tables and supplementary files (Rummagene). Names were converted to human gene symbols, whatever the organism studied; row order is not kept.

Column: mmc2.pdf-8-Unnamed_0
Genes (17): ZNF625 RASGRP2 ROBO1 C3 FANCB ACOT2 AKAP9 FAM47E-STBD1 DLG4 DPF1 FAM76A ZNF688 CGRRF1 SIRT2 HOXB8 TOR2A COL4A5
